Paper: PMC9287163
Source: Rummagene, which extracts columns of genes from supplementary tables. Genes are given as human symbols even where the study used another organism, and not in the table's order.

Column: 41594_2022_790_MOESM10_ESM.xlsx-Fig_2e-Unnamed_0
Genes (7): FAS, GDF15, IL13, IL15, IL6, IL7, MMP3
